Paper: PMC4699637
Gene lists read by software from the paper's tables and supplementary files (Rummagene). Names were converted to human gene symbols, whatever the organism studied; row order is not kept.

Column: ppat.1005366.s008.xlsx-Sheet1-Gene_Symbol
Caption: revealed 137 genes that were differentially expressed after induction of wt CRPV E2 (≥1.75-fold) (**S1 Table**)  Differentially regulated genes as determined by microarray analysis.(XLSX)  Click here for additional data file
Genes (563): AADAT, AASS, ABAT, ABCB1, ABCC4, ABHD3, ACSL1, ADAT2, ADGRB2, ADGRG6, ADSL, AFG1L, AGPAT4, AHNAK, AIRIM, AKAP1, ALAD, ALDH1A1, ALDH1B1, ALDH6A1, ALMS1, ANAPC1, ANKRD13A, ANKRD16, ANKRD28, ANP32B, ANXA1, ARC, ARHGAP11A, ARHGAP31, ARHGAP32, ARMC10, ARMH4, ARRDC3, ASCC1, ATF7IP, ATG2A, ATG4A, ATOSA, ATP11A, ATP6V1A, ATP7A, ATP9A, B4GALNT1, BACE1, BACH2, BAIAP2, BBOF1, BCO2, BHLHE40, BNC2, BORA, BRCA2, BRWD3, C4orf36, CABLES1, CADM2, CADM4, CALCOCO1, CAMK2B, CASK, CC2D2A, CCDC126, CCDC66, CCDC86, CCDC88C, CCN1, CCN2, CCNA2, CCND2, CCNDBP1, CCPG1, CD36, CD59, CD82, CDCA7, CDH18, CDKN1A, CELF2, CEMIP2, CENPL, CEP15, CERS6, CFAP418, CHCHD7, CHML, CHN1, CHRFAM7A, CHST15, CITED2, CLIP3, CLIP4, CLSTN3, CLU, CNOT11, COA7, CORIN, CORO2A, COX17, CPA2, CPE, CPEB3, CPEB4, CPM, CPNE7, CRISPLD2, CRYGS, CTDSP1, CUBN, CYB5D1, CYLD, CYRIA, DCDC2, DCTPP1, DEPTOR, DGCR8, DHODH, DIS3L, DIXDC1, DLL4, DNAJB1, DNAJB4, DNAJC18, DNAJC6, DPAGT1, DPH2, DPPA2, DRC8, DRG1, DTWD1, DTX3L, DUSP10, DYRK3, E2F2, E2F8, EDEM1, EEF1E1, EEF2KMT, EGR1, EID3, EIF4E3, ELL2, ELOVL4, ELOVL6, EMG1, EMP1, ENC1, ENPP4, EPAS1, EPHB2, ERCC6L, ERO1B, FAM161A, FAM3C, FAM86B1, FAM8A1, FARS2, FARSB, FBXO33, FBXO5, FBXO8, FDXACB1, FGD6, FGFR3, FJX1, FMNL2, FOS, FOSB, FOXO4, FRG2, FRG2B, FRRS1, FSCN1, FURIN, GAB2, GABARAPL1, GADD45A, GADD45B, GALNT16, GBX2, GCDH, GCNT4, GDAP1, GDPD5, GEMIN5, GFPT2, GJA1, GK, GLCCI1, GLRX, GMPR, GPATCH11, GPATCH4, GPN1, GPR146, GPX8, GSG1, GSKIP, GSN, GTPBP8, H1-2, H1-3, H1-5, H2AC15, H2AC21, H2AC4, H2BC13, H2BC15, H2BC9, H3C11, H3C2, H3C7, H4C1, H4C12, H4C2, H4C3, H4C4, HBEGF, HCRTR2, HEATR1, HIBADH, HILPDA, HLA-DMB, HLA-DQB1, HLA-DRB3, HMMR, HMOX1, HSPA1A, HSPA1B, HSPA6, HYCC2, HYLS1, IDH3A, IER5, IFIT1, IFIT2, IFRD2, IL18, JADE2, JAZF1, JUNB, KAT2A, KAT6B, KCNH5, KDM7A, KIAA0513, KIF13B, KIF15, KIF20A, KIF20B, KIR2DS5, KLF10, LGMN, LIAS, LIN28B, LIN9, LRRC8D, LRRFIP1, LSM7, LTV1, LYAR, MAN1C1, MAP1LC3B2, MAP3K3, MAPRE3, MCOLN3, MEGF8, MEGF9, MEIOB, METTL8, MFAP1, MFGE8, MFSD11, MGAT4A, MICU1, MID1, MID1IP1, MIMS1, MIS18BP1, MKNK2, MLIP, MLLT10, MMACHC, MMRN1, MND1, MOAP1, MPC1, MR1, MRPL1, MRPL15, MRPS35, MST1, MT2A, MTHFD1L, MXD1, MYB, MYBBP1A, MYC, MYLIP, MYNN, MYOF, NAP1L5, NDRG1, NDUFB10, NEB, NEDD9, NEFH, NEU1, NFIA, NFIB, NFKBIZ, NHERF1, NHP2, NID1, NIPAL3, NLE1, NLN, NOB1, NOC3L, NOP16, NOTCH1, NPR1, NPTX2, NR2C1, NR2C2AP, NR4A1, NR5A2, NRARP, NRG1, NSMCE1, NUP35, OAT, OGDH, OR2B6, OR5L1, ORC3, ORM1, OTUD6B, P2RX5, P4HA2, P4HTM, PC, PCNX4, PEG10, PELI1, PFAS, PGM2L1, PGM5, PHACTR2, PHF14, PIGW, PIK3R1, PINK1, PITPNC1, PLAC8, PLCH1, PLK4, PNPLA8, POLE2, POLR1B, POLR1G, POM121L2, POTEE, POTEF, POTEG, PPIC, PPIP5K1, PPP2R5B, PPRC1, PRICKLE2, PRKACA, PRMT3, PRNP, PSG3, PTCD2, PTPN2, PTPRO, PUM3, PUS7, QTRT2, RAB28, RAB2B, RAD51B, RAP1B, RAPGEF2, RASA4, RBBP9, RBM43, RBMS1, RBMX, RCAN2, RELL1, REPS2, RESF1, RGS4, RHOJ, RMC1, RND1, RND3, RNF103, RNF144B, RNF185, RPF2, RPL7A, RPP38, RPP40, RPUSD4, RRAGD, RRP9, RRS1, RTL5, RUVBL1, SACK1B, SALL4, SAXO6, SC5D, SCG2, SDC4, SELENOK, SEMA3A, SEMA3E, SEMA3F, SERPINE2, SERPINI1, SESN3, SFRP4, SFXN4, SGK1, SHF, SHROOM3, SKA3, SKIDA1, SKIL, SLC12A6, SLC16A6, SLC17A7, SLC30A4, SLC41A1, SLC9A1, SLFN5, SMIM14, SMPD1, SMYD5, SNX10, SNX25, SNX30, SOHLH2, SORBS1, SOX2, SOX4, SPMIP2, SPRY1, ST3GAL5, STAT3, STX12, SYNJ1, TAF5, TANGO2, TAOK3, TBL1XR1, TC2N, TCAF1, TCOF1, TCP11L2, TDP1, TENM2, TENT5C, TEX14, TFAP4, TFB2M, TFPI2, THBS1, THBS3, TIMM21, TIMM8A, TIMM9, TIMP3, TJP2, TMBIM1, TMEM138, TMEM156, TMEM175, TMEM39A, TMEM59, TMEM88, TMOD1, TMSB4X, TNFSF9, TOMM22, TOX, TP53INP2, TRAPPC2L, TRERF1, TRIM2, TRIM59, TRIML2, TRIP13, TRMT11, TSEN2, TSPAN12, TSPAN15, TSPAN31, TSPAN7, TTC27, TTF2, TTK, TUFT1, TWSG1, TXNIP, TYW1B, UAP1, UNC13A, UPF3B, UPK1A, USP20, USP38, USP44, UTP15, UTP20, VASN, VCAN, VIM, WBP1L, WDR3, WDR43, WDR44, WDR47, WDR75, WDTC1, WEE1, XYLT1, YDJC, YPEL5, ZBTB24, ZER1, ZFHX4, ZFP14, ZFP30, ZFP36L1, ZFP62, ZFP64, ZFP82, ZFYVE1, ZFYVE27, ZMAT3, ZMYM1, ZMYND8, ZNF114, ZNF146, ZNF217, ZNF22, ZNF239, ZNF260, ZNF33A, ZNF33B, ZNF354A, ZNF443, ZNF485, ZNF518A, ZNF608, ZNF749, ZNF84, ZSWIM6
